Paper: PMC11925568
Source: Rummagene, which extracts columns of genes from supplementary tables. Genes are given as human symbols even where the study used another organism, and not in the table's order.

Column: main.nxml-Table_2-Gene
Genes (6): GNA11 EIF1AX BAP1 BRAF GNAQ SF3B1

Column: main.nxml-Table_3-Gene; main.nxml-Table_4-Gene_Name; main.nxml-Table_6-Gene; mmc1.docx-0-Gene
Genes (5): GNAQ GNA11 EIF1AX BAP1 SF3B1
